Source: Rummagene, which extracts columns of genes from supplementary tables. Genes are given as human symbols even where the study used another organism, and not in the table's order.

Genes (79): A2M AARS2 ACAD10 ACADL ACADS ACADSB ACTN2 ALDH1L1 ALDH5A1 ALDH6A1 ANK1 ANXA2 ANXA4 AP3D1 ATP1B1 ATP2A2 ATP5PO ATP6V1A BAG6 BCKDHA CA2 CCT2 CCT3 CCT7 CDC42BPB CLIC5 COPB1 CRAT CS CYP27A1 DDOST DLST DNM1 DPYSL2 ECHS1 EEF1A1 EIF3A EZR GATM GCN1 GDI2 GLS GLUD1 GNAI2 GNAS GPR162 HADH HKDC1 HSD17B4 HSPA1B HSPA1L IPO5 IVD MDH1 MMUT MYO5A NCKAP1 NDUFS2 OXCT1 PFKM PGK1 PSMD1 PTK7 PTPRA PYGL RDX RPN1 RRBP1 SFXN1 SLC25A11 SPTB SQOR SUCLG2 TF TLN2 TPI1 TUBA3E VCL XPO5
Column: supp_bio.20121081_bio.20121081-ts1.pdf-1-SLC25A3
Caption: Supplementary Material

Genes (79): ACAA2 ACAD11 ACLY ACOX1 ACSS1 ACTC1 ACTR3 AFAP1L2 ANXA7 ATP2B2 BCKDHB C4A CA14 CALR CAMK2B CAMK2D CAT CHDH CTNNB1 DAAM1 DHRS7 ECH1 EIF4A2 EPRS1 FAAH FGA FLOT1 GAPDH GNAI3 GNAQ GOT1 GPD2 HSPH1 IDE IDH3A INA IQGAP3 KCNJ13 KIF13B KYAT3 L2HGDH LACTB MMS19 NDRG2 NOTCH2 NT5DC2 NT5E PARK7 PBXIP1 PGAM1 PHGDH POR PRDX3 PREP PRXL2A PTGES2 PTPN23 PYGM RAB1A RAB3GAP1 RPL6 SEC23A SHMT2 SLC25A1 SLC2A3 SLC3A2 SLC5A5 SLK STAT1 STIM1 SUCLG1 SUPV3L1 SYN1 TCP1 TOMM40 UFL1 UGGT1 USP13 VIM
Column: supp_bio.20121081_bio.20121081-ts1.pdf-2-ITGAM
Caption: Supplementary Material

Genes (70): ACTA2 AGK ANPEP ANXA11 AQP1 CAPN1 CNTN1 CRB2 DAP3 DHX32 DPM1 ENPP2 FASTKD4 GNA11 GOLGA3 HEXA HIBCH HSD17B12 HSD17B8 HSPB1 HUWE1 IDH3B IRS4 ITGA6 ITPRID2 KRT1 KRT8 LDHA MCU MGST3 MIA2 MLYCD MT-CO2 MT-ND5 MTCH1 NCEH1 NDUFV2 NEFL NEFM NOS1 NT5C2 ODF2 PCK2 PDK4 PDXK PGD PLS1 PLS3 PPOX PRKAR2A PTPN23 RAB1B RELCH RMDN3 RPN2 SCFD1 SDHB SEC24C SLC25A24 SLC38A3 SLC5A5 SOD2 SPTAN1 TJP1 TYK2 VARS1 VARS2 XPO7 YWHAB YWHAZ
Column: supp_bio.20121081_bio.20121081-ts1.pdf-3-NPTN
Caption: Supplementary Material

Genes (71): ABCF1 ACOT2 ACTN4 AHCYL1 AK3 ALDH1L1 ANK3 AP3B1 APMAP APOOL BDH1 BPHL BSG CACNA2D1 CBR4 CSDE1 CUL7 DBT DOCK7 ECI2 EIF2AK2 EPHA4 ERLIN2 ERP29 FGG FLAD1 GDPD2 GLUD1 GSTM4 IPO4 ITGB2 ITGB5 LDHAL6B LNPEP MAN2C1 MAVS MLEC MT-ATP6 MTX1 MTX2 MX1 NFS1 NIPSNAP1 OXR1 OXSR1 PALS1 PCCA PIK3C3 PRDX6 PSMD5 RAB5A RPLP0 RRBP1 RTN4 SAMM50 SEL1L SELENBP1 SERPINH1 SGPL1 SLC25A21 SOD2 SPTA1 SPTAN1 STAT2 TAP2 TFRC TST TXNRD2 VAPB VPS18 YWHAQ
Column: supp_bio.20121081_bio.20121081-ts1.pdf-4-DDX58
Caption: Supplementary Material

Genes (79): ACTN1 AKR1A1 ANXA1 ARMC9 ARPC1A ATP6V1E1 BDH1 C2CD5 C3 CAB39L CAST CD302 CD9 COASY COMT COQ5 CP CPNE3 CTSD DDX39A DHRS4 DLG1 DNAJB11 EEA1 EGFR EHHADH EIF3E EPHX2 FKBP4 GBF1 GLUD1 GOLGA2 GOLGA4 GPM6A GYS1 HSDL2 HVCN1 IGF1R IGF2R ITGAV KIFAP3 LACTB2 LTA4H MIOS MOSPD2 MT-ND4 MTHFD1L NCSTN NIBAN2 NIPSNAP3A NPEPPS OSGEPL1 PDK3 PECR PHKA1 PNP PPP3CA PRDX4 PTPN9 QDPR RABGAP1 RDH11 RHOT2 RMND1 SCP2 SERPINA3 SGK3 SKIC2 SLC16A1 SLC30A1 SLC4A2 STK26 STX2 TCTN3 TTC7B UBA1 UGGT2 UNC45A WASHC5
Column: supp_bio.20121081_bio.20121081-ts1.pdf-5-SERPINB1
Caption: Supplementary Material

Genes (77): ABHD16A ACSL1 ACTR1A AK4 ARHGEF11 ASPH ATP2C1 BCAT1 CA3 CAB39 CAPN2 CAPNS1 CAPZA1 CAPZB CBR1 CDS2 COQ6 DHDH DLEC1 DYNC1H1 ENPP6 ERMP1 ERO1A ERP44 GFAP GHITM GPAM GSS GSTZ1 IFT81 JAK1 LAMP2 MAPK3 MGST1 MRC1 MRPS22 MTHFD1 MYO5B MYO7A NAPRT NEK9 OAS2 PDE4DIP PDGFRB PGM1 PGRMC1 PPP2R1A PRKAR1A PRKCA PSMA3 PSMA4 PSME2 PYROXD2 RAB2A RAB2B RAB8B RALGAPB RPL4 RPL7 RPS4X RPSA SAXO6 SDR39U1 SEC61A1 SEC63 SFXN4 SIRT3 SIRT5 SLC7A8 SRC SV2A TAPBP TARBP1 TRPV4 TXNDC5 UGP2 VPS52
Column: supp_bio.20121081_bio.20121081-ts1.pdf-6-Unnamed_1
Caption: Supplementary Material

Genes (81): ACAT2 ACOT9 AGL AHCY ALDH9A1 ARHGAP39 ARPC2 ASAP1 ATP5F1C ATP6V1H AUH CFH CLCC1 CPNE1 CRYZ CSNK1G1 EGF EMC2 ERBB3 FGG FITM2 FLNA FOCAD FRY FSCN1 FYCO1 GBA1 GFAP GGT7 GLUL GMPR2 GNAI3 GNPAT GPD1 GRHPR HIP1R HSPA12A IDH1 INPP1 ITGB5 ITPR1 KRT2 LRRC8A LYN MAGED1 MIPEP MPC2 MRPL24 MRPL44 MT-ATP8 MT-ND2 MTDH MYH9 NAPB NIPSNAP3A ODF2 OGT PEX11B PGM3 PGRMC2 PI4K2A PPP2R5D RAB4A RGN RMDN1 RNF31 SEC62 SLC2A1 SNX5 SPTLC1 SQOR STAT3 TFAM TKT TNC TXNDC5 TXNRD1 UBC USP40 XPNPEP1 ZC3HAV1
Column: supp_bio.20121081_bio.20121081-ts1.pdf-7-SLC12A4
Caption: Supplementary Material

Genes (80): ABCB7 ACY1 ADAM17 ADCK5 AK5 ALDH1B1 ALDOA ANKS1A APEH APP ARVCF ASCC2 ATP5MF ATP6V1D BCAT1 C3 CLGN COG2 COPB2 COPS7A CYP51A1 DAD1 DDX60 DPCD ESD EXD2 FOLR1 FYCO1 GALM GFPT1 GLA GPHN H2AC11 HPRT1 IDH1 IFIH1 INSR ITGAL ITGB1 ITIH4 KRT34 LGALS9 LRSAM1 LZTFL1 MAN1A1 MIMS2 MTHFD1L MYO1E NEO1 NISCH NSDHL OGA PABPC1L PEX6 PLCB1 PPA1 PSMA6 RAB21 RAI14 RPL5 RTCB RUVBL1 SAR1B SCAMP1 SEC23IP SERPINA3 SMPD2 SNX14 SYNCRIP SYNGAP1 TAP1 TMED10 TMX1 TOR1A TRAPPC9 TRIP11 TTC28 VTN ZC3H15 ZSWIM8
Column: supp_bio.20121081_bio.20121081-ts1.pdf-8-ARL6IP5
Caption: Supplementary Material

Genes (81): ACP6 ADCK1 ADSL AFG2A AGPAT1 AGPAT5 AHSA1 AKR1B1 ALG5 ARL1 ATRN BNIP3L CCPG1 CD47 CFB CKMT2 COMTD1 COX6C CYBRD1 DES DIS3L2 ELP1 EPB41L4B EPHB3 FARP1 FCGR3A FHIP2A FOLR2 FXR1 HERC1 HNRNPA2B1 ICAM1 ITM2B KANK1 KIF5B KRT4 LANCL1 LMAN2 LMNA LRATD2 MAP4 MAT2B MICALL1 MIGA2 MINPP1 MRPS26 MT-CO1 MTERF3 MTHFD1L MYH9 NUBPL OCLN OTX2 OXNAD1 PDP1 PDZRN4 PLA2G6 POLR2B PON2 PPP1R12A PRKAG1 PSMD2 PTPN11 RALGAPB REM1 RPL10A RPL19 RPS3A SCARB2 SCYL3 SERPINC1 SFXN3 SLC44A1 SLC5A3 SNX25 SRPRB SYNE2 TBC1D2 TTI1 UQCR10 VPS33A
Column: supp_bio.20121081_bio.20121081-ts1.pdf-9-ENPP2
Caption: Supplementary Material

Genes (83): ABCD3 ACACA ACOT8 ADD3 AEBP1 AMT ARHGAP39 ARHGEF2 B3GLCT BCR CD163 CD81 CEP78 CLU CNN3 COPS5 COXFA4 CTH CYP20A1 DCDC2 DDRGK1 DMD ECHDC1 ELAVL1 EXOG GCLM GGT1 GNAZ GSN GSR HLA-DRA IFIT5 IFT122 IKBKB ISG15 ITIH4 KALRN KIF13A KLHL22 LAMP1 LIMA1 LRPAP1 MME MPI MRPL2 MSRA MYOF NAXE NBEA NUBPL PDE12 PIGT PLEKHG3 PLIN5 PPP2R1B PRKACA PSMB3 PSMB4 PSMB6 PSMC5 PTBP3 PTGR2 RAB27A ROR2 RPL10 RPS3A RSPH9 SCAMP2 SDR16C5 SEPTIN3 SFXN2 SIPA1L1 SLC12A1 SLC23A2 SLC24A4 SLC30A9 SLC39A7 SNTB1 SNX1 SORT1 TUBGCP3 UBE3B ZFYVE27
Column: supp_bio.20121081_bio.20121081-ts1.pdf-10-PRKACB
Caption: Supplementary Material

Genes (83): ACSL1 ALDOC ARF4 ARHGEF9 ATP5ME CACNA2D2 CD46 CDC42 CEP290 CNTRL COL6A3 DDO DEDD EMC3 FBXO7 FCGRT GALNS GAP43 GC GIT2 GOLGA5 GPM6A GPM6B GUCY1B1 HACE1 HECTD1 HERC4 HSD11B1 IDI1 IGSF8 KIFBP LIPA LPCAT4 MICU2 MRPL3 MRRF MTAP MTCL2 NAT1 NDUFB9 NEDD4L NHLRC2 NPC1 OSBP2 OSTF1 P4HA1 PCBP2 PITPNM2 PLEKHH1 PLG POFUT1 POLG PRNP PSMB7 PSMD3 PSMD4 PSME1 PTGIS PTPA PTPN1 PTPRE RAB5C REPS1 RPL14 RPS4X RPS6 RRAGA SLC25A25 SLCO3A1 SMPD4 SNX21 SNX6 SORBS1 SPAG1 TBC1D10A TBK1 TBXAS1 THY1 UQCC1 VLDLR VPS26B VTA1 ZFYVE26
Column: supp_bio.20121081_bio.20121081-ts1.pdf-11-WDR77
Caption: Supplementary Material

Genes (81): AAAS ACSL5 ADPGK AGFG1 AGT AP3M1 APPL1 ATP5MC2 ATXN2 AXL BECN1 CACHD1 CADM3 CAP2 CAPN1 CCDC88C CD63 CDC37 CDC50A CDIPT CNNM2 COL6A2 COQ3 COQ4 CXADR DCAF8 DNAJA4 DOLK EFNB2 FAM120C FCGR2B FMO1 FN1 FNDC3B INPP5A LAMB1 LMCD1 LRRC8D LYPLA1 MAP3K4 MESD MT-CO3 MTBP MYH7B NAA25 NEDD4L NEMF PDCD10 PIGK PRMT5 PSEN1 PSMB4 PSMD14 RAB23 RANBP1 RENBP RSPH4A RUVBL1 SDHC SEC13 SEMA4D SIRPA SLC25A27 SLC26A11 SPAG1 SPARCL1 SPATS2L STK4 TBC1D15 TFB1M TMED2 TMEM245 TRAM1 TRNT1 TSNAX ULK1 USP8 VTI1B VWF WASHC5 WWC3
Column: supp_bio.20121081_bio.20121081-ts1.pdf-12-Unnamed_1
Caption: Supplementary Material

Genes (12): AACS BAG4 CHUK COMMD5 DDX4 DOP1A FGFR2 HP IREB2 IRS1 OTUB2 RRM2B
Column: supp_bio.20121081_bio.20121081-ts1.pdf-13-GMDS
Caption: Supplementary Material

Paper: PMC3507226
